Paper: PMC7381474
Gene lists read by software from the paper's tables and supplementary files (Rummagene). Names were converted to human gene symbols, whatever the organism studied; row order is not kept.

Column: 40620_2019_Article_694.nxml--Antigen
Caption: cells subjected to the same protocol using optimal dilutions of the antibodies in Table **4**  Antibodies used for evaluation of T-cell activationCD4CD8Live-DeadIL-2TNF-αCD154IL-17IFN-γCD3
Genes (5): IL17A, CD4, CD8A, CD40LG, IL2
